Paper: PMC12329048
Gene lists read by software from the paper's tables and supplementary files (Rummagene). Names were converted to human gene symbols, whatever the organism studied; row order is not kept.

Column: 41598_2025_Article_14733.nxml-Table_1-Target_gene
Genes (12): ERBB2 PTGS2 MAPK8 ABL1 ESR1 MTOR CASP3 MAPK14 SRC FOS BCL2 CDK1
